Paper: PMC9365794 (part 2 of 2)
Source: Rummagene, which extracts columns of genes from supplementary tables. Genes are given as human symbols even where the study used another organism, and not in the table's order.

Column: 41531_2022_366_MOESM3_ESM.xlsx-sPD-Genes
Caption: the DA neurons with the LRRK2 and Parkin mutations are presented in Supplementary Fig. 1**4**  Supplementary Table 4
Genes (1051): CFAP276 LHFPL2 HOXB2 GMPR DUSP18 HESX1 CFAP299 PRUNE2 COL26A1 PPP1R1B SLC15A5 ISL1 TBC1D4 PLOD1 FN1 RAB20 TRPM1 GET1 CFAP65 CFAP45 STMND1 TENT5C CCDC30 TRPV3 DPY30 MAPK7 ALDH1L1 DNAH11 LKAAEAR1 SYTL4 KCNH5 MUC7 MYO15B HERC6 VWA3A MOV10L1 ZYX SELENBP1 THNSL2 IGFN1 DPF3 QRFPR DACT1 LRRC8C RGS2 OGFRL1 CENPS BCAS1 ECT2L FAM184A KLF15 SPA17 ANXA13 PDCD10 NXPH4 CFAP263 TNFAIP6 PARP9 FOXN3 MICAL3 CACNG6 ARHGEF28 ADM2 TMEM121 CALM1 SLC1A5 DYNC2LI1 DLX2 NEUROD1 KIF12 SYT15 SAXO2 STIM2 TMEM67 DYNLT5 ATP13A1 ENPEP CPSF1 CYB5R1 ZIC1 PRR29 CFAP44 SAMD1 APOA1 MRAP2 GCN1 PPP1R42 DNAH12 PIBF1 HDHD5 ACTN3 PLCG1 DNAAF4 GBX2 MRPL57 SLC30A10 CALML4 FAM24B FANK1 SLC5A5 ECHDC1 CEP162 SIAE TFAP2B LRTM1 EIF4G1 IL21R GGT1 PIERCE1 MYC CLEC3A MAB21L2 LRP1 SNED1 CD36 FGD3 ATOSB PALLD CFAP61 CFAP206 PPP1R13L DCDC1 BBS12 TAF9B WDR5B SHMT2 NEK5 TSPAN14 TFAP2A TOB1 IQUB RSPH9 ZNF429 DBN1 PRDM8 UGT2B11 PNP ENPP4 RNF32 CLGN SLITRK4 SEMA3B CPA2 SFTPC CYSLTR2 SALL3 TEKT2 TPPP3 ADAMTS7 WFIKKN2 ABCA5 FGF7 LRRC74B RASGRP3 GON7 ARRDC4 DNAI4 CFH BARX2 KLF16 THRB CLXN ALKAL2 ATXN2L RFPL4B EFCAB10 GPD1L SLC16A3 FOLR1 EFNB3 PLXNA3 MNS1 SAMD4A MLPH CALB1 DNAI1 CLEC3B IGSF10 ALDOB WNT1 CFAP69 HCRT WDR93 IGSF5 ZSCAN4 SLC2A8 NOTCH3 CIMAP1B CYB5D2 ACAP3 KIF6 VWA3B GALNT3 OTX1 POMGNT2 SLC9C2 HOXB3 NCALD DYNLT4 PTPN23 CDH24 MRPS33 DNAI3 JAM2 PPP4R3B CAPS2 PFKFB3 GLA HPS1 UGT2B28 RAX FGFR3 GSAP KCNE4 COL12A1 KIAA1755 GRAMD2B ARHGEF40 DNAL1 RILPL2 SPATA22 NT5DC1 C20orf202 MIOX NUDT7 CCDC78 AHRR CIMIP6 NUP62CL DTHD1 KIF27 SMIM31 DNAH17 CDK3 MPC2 CFAP74 CDK20 NCLN STX17 RENBP NCMAP LDHC ICA1L C1orf198 RSPH10B2 CCDC157 MYLK3 VRTN SH3PXD2A TFEC SPINK5 DNAAF11 ITIH2 DYNLT2B SAXO4 FAIM MYCBP ARMC3 POLE PMEPA1 TIGD4 HMGN5 CRYZ VARS1 SDK2 SOD3 STEAP3 IFT27 FAM216B TMEM45B GALNTL6 CLEC18B RIPPLY3 SERPIND1 ZNF714 PARVG GLB1L3 CAD B9D2 MAB21L4 DYDC2 SPOCK2 DNALI1 PAQR6 DNAH6 PYCR1 RSPH1 TYRP1 CATSPERD TXLNB NCKAP5 ISM1 ARHGAP6 CABCOCO1 PRKCSH ACTA2 SMIM5 BBOF1 LRP11 SPATA33 BHLHE22 HK2 FBXO6 MTUS1 CATSPERE CDC42EP1 ABCD2 FGB SPATA4 IFT46 ZNF728 LIX1 FXYD1 OC90 LFNG PRND GET1-SH3BGR GCA DNAH2 CAV1 CAV2 SGMS2 COL4A2 LRRC70 PFKL SHISA9 CCDC39 PI15 JAG1 CFAP141 DCN DVL3 PAPSS2 DMBX1 NHLH1 ZC2HC1C MORN2 CORIN KIF26B ASB14 ANKDD1B LMBRD1 FERD3L ODAD4 CYB561 COL11A2 CD302 ZDHHC11 WWC3 STOML3 DYNLRB2 SLC6A5 RBM46 DRC3 WDR38 TEK ZMYND12 NPW GCNT4 DRGX PLN TRDN NDUFA3 INHBE POU4F1 SPTSSA ZDHHC8 TCTN1 ADI1 CFAP43 COPRS NEK9 KIF9 AGBL2 NDUFB1 HRH2 CALCR CHST5 CHTF18 ENKUR FREM3 MAMLD1 GAL3ST4 DYNC2H1 STK33 CAPSL LOX GPR156 GLIS2 AFP CD38 DRC8 WNK2 SETD1B RAB40AL RBM44 SLC51B ISL2 FAM227B CDS1 TLX1 ABCA4 POU4F3 OLFML2B CAPS PDK4 KDM6B PMEL KDM4B STPG1 OTOL1 NCCRP1 HSD17B6 ZNF518A MYLK AIF1L TENM2 SPEG MDH1B NAV2 CRABP1 C22orf23 EPCIP CETN3 VAMP8 ZMYND10 EFHC1 TRIM61 MC2R ENO4 TMEM116 SLC4A4 FAM81B MTRES1 SYCE1 LY75-CD302 CCDC170 GLI2 C1orf116 SPRY2 LCA5 CLPSL2 CCDC60 C21orf58 ALOX15 BUB1B FBXL13 ODF2L NPAS2 TMEM17 LRRC23 PAPPA2 CCDC148 HOXA9 NLGN2 LMX1B ZNF579 GDF7 FHAD1 GFRA1 TREML2 CFAP91 GIMAP2 RIBC1 KLHL4 ROBO3 ZNF835 STEAP4 P2RX3 CES1 BAIAP3 NFATC2 SLC7A5 NRG4 DNAH10 PAX2 SPECC1 HOXA2 HOATZ H1-2 WDR64 ANKK1 FLACC1 DAW1 ZNF598 ELMO1 BNIP3 EFHB ADAM19 PRRX1 GLT8D2 DNAI7 ENAH CFAP70 CFAP57 CIMAP1C SAMHD1 IFT80 MS4A8 CIMAP3 CFAP54 SOD1 NPHP1 CCL14 ATP2B3 TMEM200A ZNF19 TSHZ2 DERA CBY1 MAP3K19 ITIH6 MEST HOXB8 NQO1 PLA2G1B AADAC NME9 MNAT1 CDADC1 KLHL17 FZD1 PLP1 UCP2 SRM MORN5 SYNDIG1 TTYH3 PDE7B CFAP47 CTSO NANOS1 IFI27L2 ACTC1 PLSCR5 FILIP1 MLF1 SH3BP4 LRRC9 DNAJC19 TTLL9 GLRB COA5 MRPL40 DRC11 DRC7 FOXF2 AK7 TP53 DRC2 UNC5B PRR5L CD2 CNN2 COL6A3 SRD5A2 LIPJ F5 SLC4A10 PPIL6 POU3F2 HACD2 EMILIN2 PCCA ITGA5 SEMA5B HSPA1A ZNF396 ACSM5 SPEF2 RSPH4A HTR2B STOX1 CFAP126 BCAT1 IL18BP CHST7 DYNLL1 KIAA0825 MEX3D MNMIP1 ATG4C GALNT15 CLN5 CTSL USP43 FABP7 MRPL50 INTS1 PLEKHG1 SPACA9 TCF7 CFAP90 RSPH3 ERFE HOXB5 CFAP161 RPGR LAMA1 DYNC2I1 B4GALT6 CTIF POU4F2 TMEM232 CFAP53 CFAP184 LAMP5 PDIA5 UBR3 RNASEL IRX6 MXRA5 IQCH TSGA10 VCAN JHY TLX3 SPEF1 SP9 PIDD1 CLHC1 TEKT4 GOLGA8N FGF11 DNAAF6 NHLRC4 TYMP CCDC13 CCDC146 IGFBP6 DNAH5 SOCS2 PDE8B CIC ZNF487 ECE1 PPRC1 CRACDL SLC16A11 RHBDF1 ABHD14A ERICH3 COL11A1 SORCS2 TAT CMTM8 LDB2 INS-IGF2 RPGRIP1L ARHGAP18 C6orf58 NPFFR2 ABHD15 GNRH2 ITGA11 MEIG1 SKOR1 PSENEN IGIP IQCK PIRT PKD1 NCOR2 SLC18B1 PEX11A C11orf71 PLAAT1 LRRC46 TEKT1 NEK11 FLT1 IK TTC16 TTLL10 PRKAR1A AGRN SMIM26 ZBBX PIERCE2 ATP8B4 C4A NIT2 IAPP CMTM7 NPR2 CCDC154 NWD1 CFAP46 MEIS1 KLK8 ACTN1 P4HA3 IL1RAP MUC5AC TRABD2B DRC12 VLDLR LDLRAD4 NUAK1 GATM PLCB3 C22orf15 POC1B TGFB1I1 FRK MTHFD2 MEGF6 PTK7 PTF1A CDNF HOXB9 TMEM171 DKK1 WWOX EFNA5 COL14A1 DRC10 HMX2 SMIM30 GLP1R TAX1BP3 CUZD1 TMEM231 MTARC1 C4B_2 CFAP73 SMPD2 NDOR1 DZANK1 PIEZO1 TOGARAM2 IFT70A PTPRC AGR2 PTN COLQ ZNF736 CENPS-CORT GTPBP2 LRRC14B CBS KCNS3 C6 ADORA2B TBX18 TTC29 WNT2B KLKB1 TTC5 TKTL1 ITM2C ADAMTS20 C1orf87 CNTRL DCDC2B LMLN ANKRD54 TBC1D31 POLR1G MRPS21 PPFIA4 MATCAP2 H2AJ CFAP144 WNT3 IFT56 MED15 C21orf91 GOLGA8A PCDHB1 DNAH3 BTD C17orf58 CCL15 SPMIP6 ZIC3 SNX14 UCN2 ZPLD1 TCP11L2 TRPC6 CFAP300 FXN TBPL2 IFTAP TSPAN19 FBXW10 SLC41A1 ADAM12 ASAP1 NAA20 DNAAF1 LRP4 CRYGS EFHC2 DYDC1 FAP COL25A1 DNAI2 CCNA1 PIGN FUZ AGT MFAP5 CFAP95 ROPN1L HSPE1 NTS HPX LBX1 HYDIN RNF128 HACL1 SERPINF1 CPT1A RCC2 CFAP210 CFAP107 USP2 TRMT1 COL5A1 VEGFD CFAP96 ZNF703 SULT1C4 NR1I2 LCE1E GLB1L CER1 CATIP DCDC2 SLC46A3 UAP1L1 PACRG MGST1 FAM47E SEMA3C CFAP157 ARHGAP1 GFAP DCT C7 SERPINI2 FAM161A RGS1 HMGN3 MYRFL SRF NKX2-4 AQP1 GLIPR1L2 GSTA3 TENM3 IFT22 RLN2 AP1M2 NRP1 SPAG8 STXBP6 ADGB MYO9B LZTFL1 FLNA ZNF474 INSRR KLHDC8B SSTR3 TMEM107 NIPAL1 SELL DRC4 CYSTM1 CD1D SP8 ENPP6 TOMM7 CIBAR2 HLA-A ENPP2 TREML4 VSIG8 COL3A1 VWA5B1 GALNT18 ABITRAM MARCHF10 LGI3 ZNF536 KLHL1 C1orf141 TUBB4B RNF212 EBF2 LRTOMT EDNRA ACSM1 TTC12 MANSC1 SMYD3 CFAP221 COL4A1 TYW2 ART3 SLC38A6 PTRH1 MS4A6A SLC40A1 BTBD16 BAG3 MAP9 LIMA1 MN1 SERTM1 DGKG F13A1 ANKRD66 SPRN SPATA18 DNAJB13 CDHR3 BCAN IL16 GJB7 TMEM190 NME5 DRC1 TSPAN1 NOL6 RERGL SCD5 OSGIN2 CFAP52 FAM229B CEP126 CPNE1 GPHB5 SLC20A2 CETN2 ELF5 UBXN10 SLFN5 BMP6 COL1A2 LAMA2 RMI1 IGF2 COLGALT2 BBS4 ACADL RSPH10B PRPH2 GYS1 CSPP1 CERKL SLC35A1 PTGER3 KIF19 EIF4EBP1 PTGR2 DNAH9 RIIAD1 TRIM34 UST ALCAM C11orf97 SNTN CFHR3 INHBB MICALL2 CFAP100 NIBAN1 SPAG16 CHAC1 R3HDML DOCK9 NDUFC1 CCDC69 RGS22 LGALS1 GATAD2A CFAP77 PAX3 SOX3 CCDC191 ANKMY1 IFT74 MED31 CILP SPATA17 HES4 CCDC181 SPAG17 LOC391322 TRIM28 GAS2L2 ZNF276 MINDY1 DRC9 ATRNL1 KCNA5 NEK10 TSKS NUDT4 AKAP14 PIH1D2 SPAG6 POLR2I GALNT17 AGR3 APCDD1L TFF3 GLIPR1 SERPINA1 COTL1 TGFBR3 PRAG1 IFT88 HMGN2 MCC MAPK8IP3 FGG NUDT4B FERMT2 LRRC71 LRRIQ1 LUM CIMIP2B SPTBN2 KIAA2012 GRIK4 NUCB2 TUBA1C C4B PPFIA1 ZNF23 EREG TEX15 LCA5L APOBEC3B FGFBP3 MAK KCNK13 RASAL3 CLDN12 LMNTD1 C11orf16 FGL2 KATNAL2 IRX4 FBXO15 LRP2BP

Column: 41531_2022_366_MOESM3_ESM.xlsx-EPSC-Genes
Caption: the DA neurons with the LRRK2 and Parkin mutations are presented in Supplementary Fig. 1**4**  Supplementary Table 4
Genes (1417): TMSB15A LRFN2 SERGEF AS3MT NALF2 PGF PNPLA5 KCTD6 ARMCX4 CA10 PXT1 HOOK1 RXRG ARMCX5-GPRASP2 PORCN ZDHHC23 GRM4 BARHL1 EXD1 CADPS PRKCD DLG3 GJD3 NPTX1 SGIP1 RASGEF1B SH2D4B ZNF648 MAPRE2 RAB3C HOXD13 TRAT1 CRISP3 ANKRD34A OLFM2 FRMD7 CCNB3 CNOT9 SLC25A29 AMPH HS3ST2 FRAT1 NAV3 TSPAN15 TRH AP1S2 MAGEA6 DGAT2 SNCG BLACAT1 MIOS TMEM178A MZT2A DAB1 GRHL2 NECAP1 IL1R2 RBFOX2 TAP2 GLYATL1 CNTNAP2 SIAH3 FHIT CALY CACNA2D4 MEI4 ID4 OXT TMC3 CYP1B1 P2RX3 VIP UTS2 HPSE EPB41L1 SHFL RAB15 RAB3A IGFBPL1 CAMK1G UBE3D ZCCHC12 ID2 LRIT2 TAGLN3 CTXN2 PLA2G2A ATOH7 PPM1H RUNDC3B CES4A ANGPT4 PCDH11X ELAPOR1 ARHGAP28 EIF1B GPR83 MCHR1 MYO1B ONECUT3 FYB2 TSPAN1 RADIL SRPK1 ITGBL1 PHLDA2 FRS3 CRACR2B ZFYVE27 VSNL1 SUSD2 GLRA3 SCN7A KLK10 CFTR TMTC4 TMIGD2 SOX11 SPANXN3 STN1 LSAMP MACROD2 GOLGA8H TRIM21 CYP2A13 SH2D5 CDKN1C SNAP25 FAXC ETV4 CES3 HLA-DMB LYNX1 SPINK6 NINJ2 GPR6 DIO3 ANKRD35 PRKACB LDOC1 C1orf21 KCNIP1 RGS9BP FANCE EEF1A2 HLA-DRA KCNC1 TMEM74B PDE3B ZNF441 CHST2 CBFB TBX2 PENK GGT7 PTPRU HDAC5 OR2W3 GRIA2 KCNA7 KRT25 ANKDD1A ACOT7 LCOR PRR27 ATE1 SNURF TPH2 F12 A4GALT DUSP9 DUSP1 HOXA1 PCP4L1 C2CD4C TBX10 SULT4A1 GALNT9 ACP5 HLA-DQB1 SP7 CD4 EIF4E HYAL4 CXCL8 CCDC178 RFX6 OR13C5 GABRE PCSK1 UVRAG MUC3A DLGAP2 MAGEA3 SLC9A7 PAPSS1 OR7D2 BTN3A1 GABRB3 NTNG2 NAIP CORO1C FHDC1 NPL MAGEE1 ANO5 PPP1R1A GALNT14 KRABD5 LHFPL5 LMO2 DACT3 SMAGP GLTPD2 ADCY5 GGACT NQO2 COCH CHRNB3 FAM162B FAM110A ART5 UNC5A SYNGR1 ANKRD29 HORMAD2 CST2 THEMIS2 PABPC1L2A PAQR9 PRKAR2B SPATA16 CEP120 BCO1 SMIM10L2A AP3B2 ARR3 SLC6A2 TPPP2 DEFA5 NAP1L2 PMFBP1 TARS3 PTPRN EXOC3L2 NTS RANGAP1 TH SCN5A TLE2 MIXL1 ARG2 ABCB5 MATN1 PLEKHD1 OLFM3 MRAS MC4R SLCO4A1 GFRA2 CCKAR COMTD1 SLC8A2 MYCT1 FLT4 PXK RAB27B CABYR INSM2 GLRA2 VSTM2B UBE2T C9orf72 ACE NOP58 TSPYL6 RBFOX3 RALGDS SEL1L2 CALHM1 MADCAM1 ARHGEF16 STAT4 MPPED2 FASTKD1 PANX3 TP53I11 SMAD9 FRMD4B PPP2R2B ADSS1 GNG8 ACYP1 ABO SLC18A2 SPNS2 GLS2 TRPC7 SIDT1 RNF122 TLNRD1 CRYBB1 ARID3C CHN2 SYNE4 SYNGR3 BMP8A EPB41 RTN1 FLT1 UBE2L6 MYBPC1 BCL2L10 NOS2 C1QL4 ARHGEF10L SRCIN1 DOK4 MAGEA2 TP63 CELF6 TACR1 ECEL1 PTPRH BAIAP2L2 HOXC13 GPR85 CHRNA6 MINAR1 ENO3 LIN7B LRFN5 FAM219A MESP1 PRKACA GABARAPL1 ANKRD55 GPRASP1 ADRA1B KASH5 SOD2 HMCN2 ERBB3 PNCK KIF26A LIM2 GNAL INA STMN2 CCM2L AKR1D1 MAP7D2 STAC2 RAB11FIP2 BTNL9 KRT24 PNMA3 OPN5 RCAN2 NEFL CNTNAP5 RASGRP1 SEMA3E KCTD8 CGA TPD52 GRIK3 PDE6H MAPK9 HMGCLL1 CALCA ADCYAP1 CEACAM1 CALM2 MLKL CCNE1 ZFAND1 INPP1 TNNI3 YWHAH CRTAC1 SLC25A36 SLC16A6 L1CAM OCRL C3orf80 PAX1 ADGRG5 RNF183 TMEM132E ATG9B SYT2 SRSF8 CLVS1 IRF6 L3MBTL3 SLC17A4 P2RX2 PROKR2 TMEM35A TLR5 ACOXL RGS10 TP53AIP1 IGLON5 SHC4 ADGRD1 GFRA3 CTXN3 UTS2B CNNM4 HIC2 PNLIPRP3 NPAS4 RDH12 SIGLEC10 GPR139 SYN2 MGAT4C MLLT11 PLPP7 LURAP1L PCOLCE RHOF NFAM1 SGCZ TMPRSS15 ALDH1A2 BCAM ACTN2 MMD WFIKKN2 SMIM10L2B SYT17 PGAP4 GLRA1 CCDC50 NTM ASPHD1 QPCT DBH TBX1 TXN GOLT1A FAM234B KLC1 KLHL8 GABBR1 EEIG2 BATF2 IGLL1 MTMR7 NGFR TAC3 RPP25 ST8SIA3 PLPP6 IRAK2 NBDY TMEM54 ADAMTS2 FMOD SEMA7A C4orf33 PXYLP1 AKR1E2 POU2F2 NAT16 CPLX2 CHRNA5 IL22 PPP2R5B CHL1 TMPRSS11D THPO HPGD SYT7 CMPK2 ITPKA C1QTNF1 S100A14 SHISAL2B AMHR2 SLC18A3 SOST EIF1AX SST UBE2E2 HPCAL1 FGD5 IRGM CITED4 CA11 EFR3B TAFA5 TAFA4 VTN ETS2 UGT3A2 EXOC3L1 PLEKHN1 CORO2A ADGRG4 SHISA8 C14orf180 KCNH6 SEZ6L2 TCF15 RAX RHEX POMC KRAS NRTN NECAB1 CELF3 CFDP1 CPLX3 RIMS3 GCH1 PTPRR LRCH2 APOL6 FAAH2 DHRS2 FGF13 HOXB5 MGAT5B VGF UGCG AHI1 TBXAS1 RIMS4 LRRTM3 TTC39C ARF1 JAKMIP1 IPCEF1 YWHAZ RHCE CEP15 RIT2 ATP11C FKBP7 GUCY1B1 MARCHF11 HMGCS2 EML2 YBX2 CEND1 PPP1R3D RTN4RL2 WDR64 C9orf40 RAPGEF5 LGR5 MDH2 PMEL SCAMP5 SOX18 EPCAM ENDOD1 BAMBI SEPTIN4 BICDL1 BEX4 TNFRSF9 PRRT2 MBP NXPH3 PPM1N MYPN MTX2 TLR10 KRTAP5-11 BMP8B EGFL6 BEND4 HSPA12A DUSP7 IL10RA EPHA10 MSANTD3-TMEFF1 BATF3 ARHGEF38 GJA5 GNAO1 ZNF738 HTR3B LMO1 TULP1 FOXL1 MAGEA12 SRXN1 MRFAP1L1 MAFB TSPAN7 GLDN MAP1LC3A MCTS1 FAM9A KCNJ11 ATP1A3 GOLT1B MB21D2 RASEF TM2D3 CDH8 NTNG1 RBM11 LTF IER2 GABRR3 DMRT2 GOLGA8K SYN1 BRINP1 RNF39 DLL3 NOL4 PCSK2 HOXD9 SYCE1L RTN2 NARS2 CALB1 SVIP NRIP3 SSTR2 HMOX2 BEX5 BSPRY FKBP4 DACT2 CARMIL2 ERFE PCBP3 GLCCI1 KCNQ1 TSSK3 GAP43 FBXL16 PLPPR1 TLE6 SLC22A15 ARHGEF19 KCNIP4 ERICH1 MAGEA2B GPR26 ANK3 TMPRSS13 DIRAS1 STAC DDC ATP2A3 PIWIL2 CDHR1 SCG3 TMSB15B PROK1 LANCL3 AMER3 PTMA DCST2 SNTG2 SLC25A27 ITK GALP TNFRSF21 SLC18A1 GJA10 HSP90AB1 ASCL4 FOS HLA-DPB1 RNF144A SNCB PDXP SHISA2 LUZP2 ARID3B MCF2L IGSF1 STMN1 FABP5 SLC9B2 GALNT12 MAT1A PCARE FAM133A GNG2 NSG2 TRIM54 DUT OCIAD2 LMX1A PTPN5 AKR1C1 KCNAB2 PRKCB PHF21B POU6F2 EVL GRAMD1C NR5A2 GPR137C GABRG2 HEY1 MS4A6E SHC2 CLEC4G SIRT5 IL20RB ADGRF4 NRIP1 ACHE RANBP17 TMEM169 MMP13 HABP4 FAM163A CATSPERG GALNT13 CCR10 SLC35E4 ELFN1 TMEFF2 CD247 GALE RUNDC3A MARCHF4 ZNF540 CRYBA2 SH3TC1 KRT5 RTN4RL1 FOXF2 FNDC5 AJAP1 RILP GPR150 ITGA8 SCN9A TNFRSF11A ABCC5 IL18RAP APBB3 NMUR1 EBF1 GNG3 SYCP2 TYRP1 EPHX3 CDKN2D DMBT1 SYCP2L WDR86 DYNC1I1 LETM2 FAIM2 DTNB TRPV2 LHX4 CLSTN3 SLC22A31 RELL2 ROR2 TLCD3B RHOU PDZD7 VAT1L SERPINB9 ADCK2 SNCA RPS6KA2 GDPD5 IL18R1 SLC67A1 NDRG4 IGSF21 LGALSL KCNJ18 CCSER1 ARHGAP44 TIPE3 HCK CABP1 ARRDC3 SLC6A12 HOXC4 TCEAL2 GALNT16 SDC1 ATP6V1C2 CRYBG2 PAK1 SAMSN1 TMEFF1 CPLX1 MANEAL PCGF3 BEGAIN SLC22A17 NIPSNAP1 ARHGDIB UGT2B4 CNGA3 KCNK3 GRK3 PIP5KL1 MAPK13 SERPINB2 PCSK6 KRT222 ARHGDIG DACH2 GRID2IP OPCML TMEM31 CHRNB4 ONECUT1 TM4SF1 CKM ERRFI1 CCDC32 HID1 FABP6 PPP1R13B DCX PAX5 FAM222A MMRN2 C1QTNF7 CRISP1 RSPO1 NMRAL1 SH2D2A SEZ6L KLC3 OR6B1 SLC17A6 NEFM HTR4 AMBN PWWP3B CRHR2 SYTL5 FCRL4 SMAP2 ERN2 TBCA ARL4C NDEL1 SYP RTBDN AP1S1 TMEM272 HAPLN1 HLA-DPA1 HLA-DOB TRNP1 HLA-DRB5 FAM131B CHGA ATP8B3 NKAIN1 CGREF1 TMEM52 MOAP1 CCK RNF133 SLC35G2 LEMD1 PPEF1 LYPD3 SLC10A5 FOXA3 CLEC1A CHRD GRIK2 NKX3-2 CASP3 KCNK9 FLOT1 LSM11 ACTL6B IL15RA BSX SCN10A UBE2QL1 CADM2 NDST4 RAPGEF6 CHST11 TUNAR TMEM14A PDE2A CSAG1 VTCN1 PDP1 PLEKHG4 TTC9B CRH AP1S3 AMN1 LTK KLK4 MYOT MRPL32 OR2L2 KCNJ12 NDRG2 FAM13C TMEM176B HBQ1 GNB5 LHFPL4 BARHL2 CDC42 MAFA GPR3 KCNK12 KCNC2 SPATA20 PCBP4 KCNB1 CELF4 FAM216A PRAC2 TBC1D8 SLC5A4 HCRTR2 ZSWIM2 PKIB KCTD19 PRTN3 SLC60A1 TRPM6 LGI2 SYNPR CRYBB2 BRINP2 MAPK3 TSPAN9 TERF2IP SLC6A6 DUSP6 MATCAP1 SCG5 CIB2 REG1B TRPV6 ABRACL HAND2 CAPN13 GSE1 GUCY2F CACNA2D1 SUSD4 NUP210 CEACAM6 PLPP2 PLXDC1 MUC12 SERTAD4 TAC1 SHISAL2A SIMC1 MEOX1 ADRA2C GRB14 ATP23 ARHGAP8 USP27X NALF1 OR52N2 ANXA9 CHRM4 ADH1A PITX1 LRRC61 STMN4 RD3 SMPD3 ANKRD46 CALB2 NRM GHRH EIF4E3 ZFYVE28 TLX2 ELAPOR2 CDH12 CORO1A MYOG APOBEC3G GPR160 EML4 CRHBP GABRP MLXIPL ZNF34 MPZ TMEM225B PHOX2A CNRIP1 SLC27A2 TCN1 ANKRD22 SELENOV DTX1 OSBP2 CCDC68 FRMPD3 RAB3B LDAF1 FAM110D INSYN2B MGAT4A ESAM PLCB4 HRC FAM241B OTULINL RGS2 RELT DUSP4 SFXN3 HSD11B2 ICA1 HOPX PDC OAT HLA-DOA GREM2 LINGO2 GCGR PLA2G4D PHC2 AUH NAPB KLHL29 LIN28A WEE2 GREB1 SRRM3 MPP2 RASL11A MAP3K1 EPHA1 PTBP2 TIGIT MAPK12 EPS8L1 HLA-DRB1 ESM1 RPS6KL1 SVOPL BST2 HAND1 PAH NT5M CKMT1B MYOC PSD2 RAP1GAP2 SERPINB4 CLIC5 CPNE9 MCF2L2 FBP1 SESTD1 COX6B2 SHD ST6GAL1 LIPH LMO3 TFAP2D NCS1 USP11 C12orf42 TMEM273 ATP13A5 SEPTIN6 SNRPN HLA-DMA CISD1 GP2 DNM3 NALCN OGDHL GNL2 PPM1J KRT15 CLEC2L BEX1 LNP1 ATP6V1B2 CALCB FSTL4 CCDC184 CD6 E2F3 PPP1R16B FAAH ABLIM2 DNAJC27 CBLN1 MSTN DNAJC12 VWA5A HFM1 UNCX GSTA4 MAFF DGUOK PPP1R1C INAFM1 HERC6 GNG4 CYP1A1 HABP2 VIPR2 LCP2 F2RL1 NEB CACNB4 RNF125 EFNA3 KCNIP2 ESYT3 OPN1SW NPAS1 EGFL7 PPIL3 SAMD11 TMEM164 PLEKHA1 PIGZ PRR5-ARHGAP8 SV2B SULT2B1 HS3ST5 ZNF382 EYA1 TDO2 VAV3 SGK1 PCDH11Y EYA4 PAFAH1B3 XPR1 TMEM255A RAMP2 FABP4 CCKBR HAS3 PHYHIPL MLN PRKN OLFM1 KCTD16 IRX6 SPMAP1 ARC HPRT1 NKRF GRP DNAJC22 MAPK8 COL28A1 CRHR1 PRPH ADH1B SIM1 RTL9 SCN3B JAK3 TM4SF18 PTGES3L MSC PRSS56 GUCY1A1 DLG2 ETV3L LY6E AKAP6 GPCPD1 YPEL3 FGF9 RPRM CELF5 MPP1 ONECUT2 DNAJC6 DUSP5 PRKCQ LPCAT4 SHF GPC5 PYGB TMEM70 ST3GAL1 SLC17A7 RADX SPATA2L HYLS1 TMEM260 SLC35F3 RPL36A KISS1R RAB9B CDH9 UPP1 ZNF512 PAK3 ARHGAP45 NIPSNAP3B PPA1 EPHA8 SLC24A2 C1orf115 ADARB2 MYT1 SNAP91 DDX25 PRDM4 MBLAC2 NRN1 PTPRE MYZAP MED12L STARD10 OVOL1 RAB25 BZW2 ERC2 BIN1 CCR6 TTLL6 ELAVL4 TMEM196 SLAMF1 C14orf39 TRIM7 BEX2 SAMD14 ZDHHC13 SYT4 PROX2 ARMCX1 CALM3 HMGA1 GABRD ISL1 AGBL4 GLS AIPL1 ASIC4 ZC2HC1A PLEKHA8 CERS5 USH2A DPP10 ADAM29 GTPBP3 MEIS3 CYP2C8 WNT4 FAM43A ABCG4 TGFA CENPV C2orf80 SNX10 ACSL4 TMEM176A SCG2 MAB21L2 NFASC ASGR1 CLDN7 MS4A4A MEAF6 H3-3B ANKRD34B SPMIP5 VSIG4 SEMA4D JPH3 TBPL1 FAM241A IL7 BCL6 PODXL2 PEX5L CFD SYK ACSL6 NRSN1 ASB12 MAGEA1 IL33R CARD19 SERPINB5 SDSL SLC5A7 SEPHS2 TBX3 FKBP5 NHLRC1 SYT5 IFI6 RIMBP3 NLK GCK HDC SLC22A7 SLC9A9 C22orf42 DENND1C MTF2 CYP3A5 EXTL1 XK EPHB6 ARHGAP30 SOCS3 TMEM63C LENG9 REX1BD GDAP1L1 FOXRED1 CD40 ZDHHC19 DTD1 LAPTM5 SLCO1A2 KRT37 SCMH1 PTGFR TRMT9B NLRP3 CTSS MPZL2 PTP4A1 GPR22 TTC7B SEBOX GRXCR1 TMCC2 TMEM121B ATP6V1G2 DEPP1 ETNK1 HES7 STX1A ATP8A2 STXBP1 HTR3A MORF4L2 DUSP15 ME3 KLF7 ELF2 PLA2G7 SYNDIG1L ASCL5 TRAP1 MMEL1 GTF2H5 MLANA ABCB9 PON1 CLDN23 ZNF385B ABCC8 RGS16 FKBP1B THSD7B SAMD5 HCN3 CDK5R2 MPZL3 MED10 AKR1C2 GPRASP2 CASD1 GIMAP8 NR6A1 CDH22 TCEAL7 DRD2 PELI2 BBS7 STX3 MYOZ1 DMTN LBH ACSL1 YWHAG GRIP2 SPP1 ASIC2 EMID1 ASPHD2 CRABP1 JUNB NAP1L3 FAM78B ANGPT2 PKHD1 UBE2NL EPHA5 P2RX5 HK1 CRX

Column: 41531_2022_366_MOESM5_ESM.xlsx-Tri-Parkinson_s_disease
Caption: list of the genes involved in the affected pathways is presented in Supplementary Table **6**  Supplementary Table 6
Genes (49): SLC25A4 NDUFB9 NDUFB8 COX6B1 NDUFA13 COX7A2 VDAC3 NDUFB1 NDUFS4 COXFA4 COX7B GNAI3 PARK7 VDAC1 NDUFC2 UQCRH NDUFB6 NDUFV2 UQCRHL NDUFS6 NDUFB11 NDUFB3 UQCRFS1 NDUFAB1 COX4I1 CASP3 NDUFA12 NDUFS1 COX5A NDUFA5 UCHL1 GNAI1 NDUFA6 COX7C COX6A1 COX5B NDUFB7 CYCS UQCR11 UBA7 COX6C UBB NDUFA8 NDUFB2 UQCRC2 UBE2L3 SNCA COX8A NDUFC2-KCTD14

Column: 41531_2022_366_MOESM5_ESM.xlsx-Tri-Synaptic_vesicle_cycle
Caption: list of the genes involved in the affected pathways is presented in Supplementary Table **6**  Supplementary Table 6
Genes (21): SLC17A6 AP2B1 ATP6V1H ATP6V1A RAB3A ATP6V0D1 SYT1 ATP6V0A2 SLC1A2 ATP6V1C1 ATP6V1D SLC1A1 TCIRG1 DNM3 ATP6V1G1 SNAP25 UNC13C ATP6V1B2 SLC17A8 NSF ATP6V0B

Column: 41531_2022_366_MOESM5_ESM.xlsx-LRRK2-Parkinson_s_disease
Caption: list of the genes involved in the affected pathways is presented in Supplementary Table **6**  Supplementary Table 6
Genes (45): NDUFB11 NDUFB6 COX4I1 SNCA VDAC3 COX7B COX6B1 NDUFA3 NDUFB10 COXFA4 NDUFAB1 CYCS UQCRH NDUFA5 NDUFB1 COX5B COX6A1 PARK7 UBE2G1 NDUFA11 UCHL1 NDUFS3 UQCR11 VDAC1 UQCRQ NDUFV2 NDUFB2 NDUFB8 NDUFA6 NDUFC2 COX6C NDUFA12 NDUFA8 NDUFC2-KCTD14 UBE2L3 UBB NDUFS6 COX7A2 COX5A COX8A NDUFB9 COX7C NDUFB7 NDUFA13 NDUFB3

Column: 41531_2022_366_MOESM5_ESM.xlsx-A53T-Glutamatergic_synapse
Caption: list of the genes involved in the affected pathways is presented in Supplementary Table **6**  Supplementary Table 6
Genes (24): PPP3CA SLC1A2 GNG12 GNAS PLCB1 GRM7 GRIA4 SLC17A6 ADCY1 PRKCB GRIK2 SLC1A1 GNG11 KCNJ3 ADCY8 GRIA3 GRIN3A GRIK3 GRM4 SLC17A7 GRM8 GRIA2 PRKCA PLD2

Column: 41531_2022_366_MOESM5_ESM.xlsx-A53T-Gap_junction
Caption: list of the genes involved in the affected pathways is presented in Supplementary Table **6**  Supplementary Table 6
Genes (21): GUCY1A2 GJD2 PRKG1 GJA1 CDK1 PLCB1 PDGFRA DRD2 PDGFC PRKCA GNAS PRKCB HTR2C PDGFRB LPAR1 ADCY1 PDGFB ADCY8 HTR2A PDGFD TUBA1C

Column: 41531_2022_366_MOESM5_ESM.xlsx-A53T-Neuroactive_ligand-receptor_interaction
Caption: list of the genes involved in the affected pathways is presented in Supplementary Table **6**  Supplementary Table 6
Genes (56): OPRK1 APLNR PTGER3 DRD2 CCKAR P2RY1 HTR2C PRLR CHRM3 GRIA2 CHRNA5 GRID2 GLRA1 CCK GABRA4 CHRNB3 NTSR1 NPY1R CRH CHRM5 OPRM1 HTR1B GLP1R PTH2 GLRA2 HTR2A CHRNA3 GRP CNR1 GABRE SST ADRA2A GRIA3 VIPR2 GRIK3 GRM4 GRID1 ADORA1 GRM7 GPR83 CRHR1 PRL NR3C1 SSTR2 GRM8 S1PR3 LPAR1 ADRA1B THRB OXTR MC4R TACR1 GRIA4 CHRNA7 GRIK2 GRIN3A

Column: 41531_2022_366_MOESM5_ESM.xlsx-A53T-Long-term_depression
Caption: list of the genes involved in the affected pathways is presented in Supplementary Table **6**  Supplementary Table 6
Genes (13): CRHR1 GRIA2 GRID2 PRKCB CRH PRKG1 PRKCA ARAF GRIA3 GUCY1A2 PLCB1 NOS1 GNAS

Column: 41531_2022_366_MOESM5_ESM.xlsx-EPSC-Synaptic_vesicle_cycle
Caption: list of the genes involved in the affected pathways is presented in Supplementary Table **6**  Supplementary Table 6
Genes (19): CPLX3 DNM3 SLC6A12 STX3 RAB3A CPLX1 SLC18A2 SLC18A3 SLC17A7 SNAP25 STXBP1 ATP6V1B2 SLC6A2 ATP6V1G2 SLC17A6 SLC18A1 ATP6V1C2 CPLX2 STX1A

Column: 41531_2022_366_MOESM5_ESM.xlsx-EPSC-Serotonergic_synapse
Caption: list of the genes involved in the affected pathways is presented in Supplementary Table **6**  Supplementary Table 6
Genes (25): GNG2 KRAS HTR3A PRKACA GABRB3 DUSP1 SLC18A1 SLC18A2 CASP3 TPH2 GNG4 PLCB4 PRKACB PRKCB GNG8 DDC MAPK3 CYP2C8 GNB5 GNG3 PLA2G4D HTR3B HTR4 GNAO1 ADCY5

Column: 41531_2022_366_MOESM5_ESM.xlsx-EPSC-Dopaminergic_synapse
Caption: list of the genes involved in the affected pathways is presented in Supplementary Table **6**  Supplementary Table 6
Genes (28): GNAO1 TH MAPK8 GNG2 SLC18A1 PRKACA MAPK9 GNAL FOS MAPK13 PLCB4 PRKCB GNG3 ADCY5 GRIA2 GNB5 CALM3 SLC18A2 PRKACB DDC DRD2 CALY MAPK12 PPP2R5B PPP2R2B CALM2 GNG4 GNG8

Column: 41531_2022_366_MOESM5_ESM.xlsx-EPSC-GABAergic_synapse
Caption: list of the genes involved in the affected pathways is presented in Supplementary Table **6**  Supplementary Table 6
Genes (21): ADCY5 GNB5 PRKCB GABBR1 GABRE GNG8 GABRR3 GLS2 GNG2 GNG4 GNAO1 GNG3 PRKACB SLC6A12 GABRG2 GLS GABRB3 GABARAPL1 PRKACA GABRD GABRP

Column: 41531_2022_366_MOESM5_ESM.xlsx-EPSC-Neuroactive_ligand-receptor_interaction
Caption: list of the genes involved in the affected pathways is presented in Supplementary Table **6**  Supplementary Table 6
Genes (61): GRP DRD2 CCK GHRH GABBR1 GLRA1 NMUR1 GABRB3 PTGFR GRIK3 PENK CHRM4 CALCB GPR83 GRIK2 OXT POMC VIPR2 CRHR2 CRHR1 P2RX5 UTS2 MC4R GABRG2 TAC1 CHRNA5 CGA CCKBR P2RX2 GRIA2 GABRD NTS KISS1R TRH CRH CALCA HTR4 MLN GLRA3 SST CCKAR GABRE SSTR2 MCHR1 VIP F2RL1 ADCYAP1 HCRTR2 GLRA2 GRM4 GABRP CHRNB3 TACR1 P2RX3 ADRA2C GABRR3 TAC3 ADRA1B CHRNB4 GCGR CHRNA6
